Paper: PMC4267647
Gene lists read by software from the paper's tables and supplementary files (Rummagene). Names were converted to human gene symbols, whatever the organism studied; row order is not kept.

Column: supp_gku1226_nar-02057-a-2014-File008.xlsx-Supplementary_Table_1-Unnamed_2
Caption: SUPPLEMENTARY DATA
Genes (373): ACTL6A, ACTR5, ACTR6, ACTR8, ALKBH1, APTX, ARID1A, ARID1B, ARID2, ARID3A, ARID3B, ARID4A, ARID4B, ARID5A, ARID5B, ARRB1, ASF1A, ASF1B, ASH1L, ATAD2, ATF2, ATM, ATRX, BANP, BAP1, BAZ1A, BAZ1B, BAZ2A, BAZ2B, BCOR, BMI1, BPTF, BRCA1, BRD1, BRD2, BRD3, BRD4, BRD7, BRD8, BRD9, BRDT, BRPF1, BRWD3, BTAF1, CAMTA2, CARM1, CBX1, CBX2, CBX3, CBX4, CBX5, CBX6, CBX7, CBX8, CDYL, CDYL2, CECR2, CENPA, CENPE, CENPF, CHAF1A, CHAF1B, CHD1, CHD1L, CHD2, CHD3, CHD4, CHD5, CHD6, CHD7, CHD8, CHD9, CHMP1B, CHMP2A, CHRAC1, CITED1, CITED2, CITED4, CNOT12, CREB1, CREBBP, CTCF, DDX11, DDX17, DDX5, DHX9, DICER1, DMAP1, DNMT1, DNMT3B, DNMT3L, DOT1L, EED, EHMT1, EHMT2, EIF3E, ELP3, EP300, EP400, EPC2, ERCC1, ERCC2, ESR1, EZH1, EZH2, FANCC, FANCD2, FANCM, FBXW7, FLI1, GFI1B, GTF3C4, H2AB1, H2AX, H2AZ1, H3-3A, H3-4, H3C14, HAT1, HDAC1, HDAC10, HDAC11, HDAC2, HDAC3, HDAC4, HDAC5, HDAC6, HDAC7, HDAC8, HDAC9, HELLS, HIRA, HIRIP3, HLCS, HLTF, HMG20A, HMG20B, HMGA1, HMGA2, HMGB1, HMGB2, HMGB3, HMGN1, HMGN2, HMGN3, HMGN4, HMGN5, HNRNPK, HP1BP3, ID2, IKZF1, INCENP, ING2, INO80, IRF4, JARID2, JMJD4, JUN, JUNB, JUND, KAT2A, KAT2B, KAT5, KAT6A, KAT6B, KAT7, KAT8, KDM1A, KDM2A, KDM2B, KDM3A, KDM3B, KDM4A, KDM4B, KDM4C, KDM4D, KDM5B, KDM5C, KDM5D, KDM6A, KDM6B, KIF4A, KLHDC3, KMT2A, KMT2C, KMT2E, KMT5A, KMT5B, KMT5C, L3MBTL1, MAF, MATR3, MAU2, MBD1, MBD2, MBD3, MBD3L1, MBD3L2, MBD4, MBD5, MBD6, MCM2, MCM7, MECP2, MEN1, MPHOSPH8, MSH6, MSL1, MSL3, MTA1, MTA2, MTA3, MYCN, NAP1L1, NAP1L2, NAP1L3, NAP1L4, NAP1L5, NCOA1, NCOA2, NCOA3, NCOA6, NCOR1, NEDD4, NFRKB, NKX2-5, NPM2, NR3C1, NSD1, NUFIP1, NUP153, NUP62, OIP5, ORC2, PADI4, PBRM1, PBX4, PCGF1, PCGF2, PCGF3, PCGF5, PCGF6, PDS5B, PHC2, PHC3, PHF1, PHF2, PJA2, PKN1, POGZ, POLA1, POLD1, POLE, POLE3, POU5F1, PRDM2, PRKCB, PRM3, PRMT1, PRMT2, PRMT5, PRMT6, RAD18, RAD21, RAD54L, RAD54L2, RAG2, RAN, RARA, RB1, RBBP4, RBBP7, RBL1, RBL2, RBM10, RCBTB1, RCC1, RCOR1, RCOR2, REST, RING1, RNF2, RNF20, RNF40, RRP8, RSF1, RUVBL1, SAFB, SATB1, SATB2, SCMH1, SETD1A, SETD2, SETD7, SETDB1, SETDB2, SIRT1, SIRT3, SIRT4, SIRT5, SIRT6, SIRT7, SLC30A9, SMARCA1, SMARCA2, SMARCA4, SMARCA5, SMARCAD1, SMARCAL1, SMARCB1, SMARCC1, SMARCC2, SMARCD1, SMARCD2, SMARCD3, SMARCE1, SMC1A, SMC1B, SMC2, SMC3, SMC4, SMC5, SMC6, SMCHD1, SMYD1, SMYD2, SMYD3, SMYD4, SMYD5, SRCAP, SS18L1, SSRP1, STAG1, STAG2, SUDS3, SUPT6H, SUV39H1, SUV39H2, SUZ12, TADA2A, TAF1, TAF5, TAF6L, TAPBP, TBL1XR1, TIMELESS, TMPO, TNP1, TNP2, TOP2B, TP53, TP53BP1, TP63, TP73, TRIM24, TRIM28, TRIM33, TTF2, UBE2A, UBE2B, UBTF, UCHL5, UHRF1, UHRF2, UPF1, USP3, VCX, WDR11, YEATS4, ZBTB33, ZBTB4, ZMYND11, ZMYND8

Column: supp_gku1226_nar-02057-a-2014-File008.xlsx-Supplementary_Table_2-Supplementary_Table_2_Validation_results
Caption: SUPPLEMENTARY DATA
Genes (17): ARID5A, BRDT, DDX5, EHMT2, EP300, HMGN2, HMGN4, ING2, JUND, KAT2B, MTA2, RAN, SAFB, SCMH1, SMCHD1, SUV39H2, TRIM24

Column: supp_gku1226_nar-02057-a-2014-File008.xlsx-Supplementary_Table_3-Supplementary_Table_3_Array_results
Caption: SUPPLEMENTARY DATA
Genes (60): ABHD2, ACBD5, ADAM17, ADAMTS9, APLP1, ARHGAP15, ARL6IP1, ATPAF1, BICD1, BST2, CASC3, CCDC50, CDC23, CDC42SE1, DDHD2, DIP2C, DOCK11, DOCK8, ENTPD3, FAM234B, FAT4, FKBP11, FMO5, FOXO1, GLCCI1, GRIP1, HDAC3, HDHD2, HECW2, IRX3, ITPR1, JUND, LAMA3, LIMA1, LPIN1, LYST, MAD2L1, MAPKAPK3, NEBL, NELFA, NHP2, OLFML3, OPTN, PAK1, PDIA3, PIMREG, PRR13, PTER, RFTN1, SNX9, STS, SUSD6, TCHHL1, TLCD3A, TMC5, TMEM268, TNFRSF21, TSPAN33, USP39, ZNF2

Column: supp_gku1226_nar-02057-a-2014-File008.xlsx-Supplementary_Table_3-Unnamed_1
Caption: SUPPLEMENTARY DATA
Genes (451): AAK1, ABCA2, ABCC2, ABCG1, ACAD8, ACAP2, ACBD5, ACLY, ACP2, ADIPOR2, AFF4, AGRN, AHSA1, AKAP13, AKAP9, AKT1, ALDH6A1, ANAPC15, ANAPC4, ANKRD13C, ANKRD13D, ANKRD17, ANXA6, AP1G1, AP3D1, APOO, AQR, ARFGEF1, ARIH2, ARL13B, ARRB2, ARSD, ASCC2, ASCC3, ASF1A, ASH2L, ASMTL, ATAD2B, ATG16L1, ATP2C2, ATP6V1C2, AURKB, B4GALT1, BAIAP2, BAZ2A, BCAR1, BCR, BICD2, BLZF1, BRAF, C1orf21, CADM1, CALR, CAMTA1, CAPN7, CBX5, CCDC14, CCDC47, CCDC93, CCNH, CCSER2, CD151, CD47, CDK5, CDK5RAP1, CELSR2, CEP295, CEP55, CEP78, CHMP2A, CHORDC1, CHRNA5, CIZ1, CLASP2, CMTR1, CNDP2, COPB2, CREB3L4, CTTN, CUL3, CUL4A, CWC27, DARS1, DECR1, DENND1A, DENND4C, DHX30, DHX8, DICER1, DIP2C, DLD, DNAJC2, DNAJC8, DNMT1, DNPEP, DOCK1, DYNC1H1, DYNC2I1, DYRK1A, ECE1, EHD1, EIF3I, EIF4G3, ELAPOR1, EMC9, EMSY, ENAH, ENO1, EPB41, EPS15, EPS15L1, ERGIC1, EWSR1, EXOC7, FAHD2A, FAM120A, FAM13B, FBXL18, FCHSD1, FDFT1, FECH, FIG4, FLNB, FMNL2, FNBP1, FOXJ3, FOXP1, FTH1, FTSJ1, G6PD, GALK1, GGCX, GGPS1, GLS, GNB5, GNL3L, GNPAT, GOLGA4, GPATCH1, GPX3, GTF2IRD1, GTF3A, HDLBP, HECTD1, HEXIM2, HIF1A, HLTF, HMG20A, HMG20B, HMGB1, HNRNPA2B1, HNRNPL, HPS3, IARS1, IDH1, IDH3G, IGSF9, IL6ST, INVS, IPO7, ISG20L2, ITGA2, ITGA5, JMJD4, KCTD15, KDM3A, KDM6A, KHDC4, KIAA0586, KLF6, KMT2E, KNTC1, KTN1, LAPTM4B, LARS1, LIN54, LLGL2, LMNA, LNPEP, LPAR2, LPCAT1, LRP11, LRRC42, LUC7L2, MACF1, MACROD1, MAN2A2, MAPK3, MAPK8, MAPKAP1, MAPRE3, MAST2, MBD1, MCM5, MCM9, MCU, MED12L, MEF2B, MET, METAP1, MFGE8, MKI67, MLLT10, MMADHC, MMS19, MMS22L, MRPL19, MRPL43, MTA1, MTMR3, MTMR4, MUC1, MYCBP2, MYLK, MYOF, NACA, NADK, NADK2, NAGK, NAP1L1, NCOR1, NDRG2, NDST1, NDUFB5, NDUFS6, NFX1, NGLY1, NIPBL, NOL4L, NOL7, NOTCH2, NPLOC4, NRBP1, NRCAM, NSD2, NSMF, NUCLEOLIN, NUP107, NUP214, NUP85, OCRL, ODR4, OSBPL1A, OSBPL8, OSMR, OXA1L, P4HA2, PAN3, PARD3, PCBP3, PCGF3, PCK2, PCM1, PDK2, PEMT, PEX1, PHACTR4, PHF21A, PHIP, PIAS2, PIAS3, PIGF, PIGN, PIGS, PIK3C2A, PISD, PKN1, PLCB1, PLEKHA5, PLEKHA8, PLPP1, PLS1, PLXND1, POM121, POP4, PPFIBP2, PPIL2, PPME1, PPP1CC, PPP1R7, PRDX6, PRKAG2, PRKAR1A, PRKRIP1, PRLR, PRRC2B, PSMC6, PSMD1, PSMD11, PTBP2, PWP1, QPCTL, R3HDM1, RAB11B, RAC1, RAD23B, RALGAPA2, RANBP10, RAPH1, RB1, RBBP7, RBBP8, RBM17, RC3H2, REPS1, RFX5, RMDN1, RNASET2, RND3, RNF167, RNF34, RPAP3, RPGR, RPL11, RPL29, RPS23, RPS6KA4, RSL1D1, RTN4, RUFY2, RYK, S100PBP, SAE1, SAP130, SARS2, SBF1, SCAMP1, SEC14L2, SEC31A, SERBP1, SF3B1, SF3B3, SHC1, SHMT2, SIDT2, SIPA1L3, SKIC3, SLC25A16, SLC25A36, SLC25A40, SLC30A5, SLC35D4, SLC35E1, SLC38A1, SLC38A6, SLC39A13, SLC39A6, SLC41A2, SLC4A7, SLC5A6, SLC67A2, SLF2, SMC5, SMG7, SMS, SNAPC3, SNX13, SON, SORBS3, SPCS2, SPCS3, SPIDR, SRPK2, SRRM2, SRSF6, ST6GALNAC2, ST7, STAT3, STIL, STX8, STXBP5, SUMO2, SUPT5H, SUPT6H, SVIL, SYNE2, SYNJ2, TAF13, TAOK2, TASOR, TBC1D30, TBCD, TBCE, TCEA1, TCEA2, TDRD3, TEAD2, TFDP1, TFIP11, THADA, TIMM50, TMEM181, TMEM192, TMEM245, TMEM259, TMEM59, TNNT1, TOB1, TOM1L1, TPP2, TRAPPC10, TRIB3, TRIM25, TRIM3, TRIM37, TRIO, TRIOBP, TRUB2, TSC1, TSC22D1, TSPAN4, TSTD2, TTC3, TTC9C, TUBA1C, UBA5, UBC, UBE2D3, UBE2D4, UBE2I, UBE4A, UBE4B, UBL7, UCHL3, UGGT2, UIMC1, UPF2, USP14, USP15, USP24, USP40, VAC14, VAV3, VPS13B, VPS26B, VPS39, VPS45, WARS1, WDR25, WDR35, WDR45B, XBP1, XPNPEP3, YBX2, ZC3H7A, ZCCHC2, ZMPSTE24, ZNF106, ZNF410, ZRANB1, ZWILCH

Column: supp_gku1226_nar-02057-a-2014-File008.xlsx-Supplementary_Table_3-Unnamed_2
Caption: SUPPLEMENTARY DATA
Genes (317): AAK1, ABAT, ABCC3, ABHD17C, ACACB, ADAM23, ADAMTS9, ADAP2, ADCY5, ADORA1, AIF1L, AKAP5, AKAP8L, ALDH3B2, ALDH4A1, ANKRD44, ANKRD6, ANXA6, ANXA9, AQP3, ARHGAP31, ARRB1, ARRB2, ASPHD2, ASS1, ATP1B1, ATRNL1, AUTS2, B4GALT1, B4GALT6, BAG1, BAMBI, BBS10, BDKRB1, BDKRB2, BLTP2, BMERB1, CA12, CACNA1D, CACNB2, CAMK2N1, CANT1, CAPN13, CASP9, CCDC50, CCDC83, CCDC88A, CD44, CDK5RAP1, CDYL2, CHRNA3, CHST10, CLU, CMPK2, COCH, COQ7, CRABP2, CRAT, CREB3L4, CRYBG3, CTSD, CXADR, CXXC5, CYP24A1, CYP2J2, CYP4F11, DAG1, DAPK2, DENND2C, DHTKD1, DNAJC16, DNAJC27, DOCK8, DPY19L1, DRC2, DUSP16, DUSP5, EIF4E3, ELF3, EML1, EOGT, EOMES, EP300, EPB41L2, EPHX4, EPS15L1, EPS8, ESRP2, ETV5, EXT1, FAM217B, FANCG, FAS, FBXO27, FOXO1, FRMD4A, FURIN, FXYD3, G6PD, GALNT6, GAREM1, GDPD3, GFI1, GFRA2, GFRA3, GHR, GPSM2, GREB1L, GRIP1, H1-0, HERPUD1, HOXA1, HTR1D, ICAM1, IGF2BP2, IGSF3, IGSF9, INHBB, INTS6L, IQGAP3, IRX3, ITGA5, ITM2C, KAT2B, KCND3, KCNK15, KCNN4, KHDRBS3, KIAA0040, KIAA1191, KIF1A, KIF3B, KLC1, KLRG1, KRT13, KRT19, KRT32, LGALS1, LGALS3, LGI2, LHX2, LIG4, LIX1L, LMCD1, LRP4, LRRCC1, LY6E, MAP1B, MAP3K8, MATN3, MB, MED15, MEF2A, MERTK, MLPH, MRAS, MSX2, MT1HL1, MT2A, MTFR1L, MTUS1, MUCL1, MYEOV, MYO16, N4BP3, NADSYN1, NCOA6, NECTIN2, NEXMIF, NHERF1, NKIRAS2, OSMR, P2RY2, PADI2, PAK1, PARP12, PARP6, PATZ1, PAXIP1, PCP4, PDGFRL, PDLIM5, PDP1, PGGT1B, PHTF1, PIGZ, PIK3R3, PIP4P2, PISD, PLCD3, PLEKHA6, PLEKHH2, PLK2, PLXDC2, PLXND1, PMEL, PNKD, POFUT2, POPDC1, POPDC3, PPARG, PPIL2, PPP3CA, PPP4R4, PREX1, PRKCD, PRLR, PRR15L, PRXL2C, PTPN18, PUDP, PXMP4, PYGO1, QPCT, QPCTL, RAB15, RAB19, RAPGEFL1, RARA, RASSF2, RBM11, RBM15B, RBPMS2, RCN1, REEP2, RET, RHOB, RHPN2, RIMS2, RIN2, RMND5B, RNF13, RNF144A, ROPN1L, ROR1, RPS6KA6, RTN4RL1, S100A14, S100P, S1PR3, SDC2, SDC4, SEMA3B, SEMA3F, SEMA4C, SEMA6A, SERAC1, SERPINH1, SERTAD4, SFXN2, SH3BP5, SHOX2, SIDT1, SIDT2, SLC16A14, SLC16A3, SLC16A9, SLC30A4, SLC43A2, SMARCD1, SMG7, SOCS3, SPDEF, SPINK4, ST6GAL1, STARD13, STC2, STEAP1, STRADB, STRIP2, SUCO, SULT2B1, SUSD2, SYT12, SYT7, SYTL2, TACC1, TENT5C, TFF1, TGFB3, TGFBR2, TIMP3, TJP3, TLE3, TMED8, TMEM63A, TMPRSS13, TMSB10, TNFRSF11B, TOB1, TP53I3, TPM1, TPST1, TRAF3IP2, TRIM21, TRMT10A, TSKU, TSPAN13, TSPAN14, TSPAN15, TSPAN33, UBASH3B, UBL3, ULBP2, UNG, UST, VAMP5, VIPR1, VTCN1, WWC3, XKRX, ZDHHC2, ZNF185, ZNF641, ZNF703, ZNRF1, ZSWIM6

Column: supp_gku1226_nar-02057-a-2014-File008.xlsx-Supplementary_Table_3-Unnamed_3
Caption: SUPPLEMENTARY DATA
Genes (96): ABCA12, ABCA2, ABCG1, ABR, ACBD6, ADAP2, AFF4, ANAPC7, BCL6, CC2D1A, CD44, CDC42BPG, CFAP97, CLASP2, CLIP1, COPS3, CPNE2, CSNK1D, CSPP1, CTNNAL1, CYB5R1, DCAF11, DCTN2, DDR1, DDX42, DENND2C, DGKZ, DGUOK, DMTF1, ECE1, EIF2B4, ELMOD3, EPB41L5, EVL, FAH, FARP1, FOXP1, G2E3, GGT1, GGT6, GNA12, GPX3, HGSNAT, HNRNPA2B1, ITGA5, IVNS1ABP, KLC1, KLC3, KRI1, KRT19, LIPA, MUC1, MYCBP2, MYO6, MYSM1, NDRG1, NDRG4, NET1, PARD3, POLD2, POLR1D, PRKAG2, PRLR, PROSER2, PRP4K, RAB40B, RAP2C, RAPGEF2, RBSN, RPL37A, RPS26, SAT1, SCAMP3, SLC38A6, SNX12, SREK1IP1, SYNJ2, TAF5L, TBC1D9B, TBCB, THOC1, TJP3, TMEM135, TMEM192, TMEM87A, TPD52, TRAPPC10, TUBA1C, UBALD1, VAV3, VPS39, VPS45, WDR45, ZBTB40, ZNF117, ZNF641

Column: supp_gku1226_nar-02057-a-2014-File008.xlsx-Supplementary_Table_3-Unnamed_4
Caption: SUPPLEMENTARY DATA
Genes (136): ACACB, ADAMTS9, ADRA2B, AKAP5, ALS2, ANKRD42, ARHGAP42, ARID5B, ASCL1, BBOF1, BMP5, BMPR1B, C3orf22, CCIN, CD79B, CENPW, CEP128, CFAP184, CFAP44, CPEB2, CYP20A1, DCAF12L1, DNAH14, DSTYK, DUSP21, DYNLT4, EML1, EML5, ENDOD1, EPHA4, ERAS, EXOC8, FAM120C, FAM241A, FEZF2, FGF4, FGFR1, FGFR1OP2, FOXD3, FPR1, FREM2, GALR3, GDAP1, GDF7, GIMAP7, GJA3, GJB5, GNG8, GPR151, GPR35, GPR39, H2BC3, HOXB13, HS3ST3A1, IFIH1, ITPR2, KBTBD6, KITLG, KLF14, KLF6, KLHDC7A, KRTAP1-3, KRTAP10-3, KRTAP3-3, LACC1, LCE1C, LCE1F, LCE3D, LELP1, LPIN2, LRRC10, LTA, LTB, MAOA, MB21D2, MINDY2, MOS, MYO9A, NCAM2, NEUROG3, NKX2-6, NOTCH4, NPNT, OR10G8, OR10S1, OR10T2, OR10Z1, OR13H1, OR1L3, OR1M1, OR1S2, OR2B6, OR2T5, OR4P4, OR51G1, OR52D1, OR5A1, OR5D3, OR5H14, OR5M9, OR6B1, OR6F1, OR8A1, OR8I2, OR9I1, P2RY8, PFN3, PGBD4, PHF5A, PI4K2B, PKD2, PLCH1, PLXDC2, POLQ, PPM1L, PSMB11, PURB, PXMP2, RNASE9, RTL8C, RUNDC1, SAMD15, SCRT1, SLC16A9, SOFU1, SPATS1, TAAR8, THRSP, TMSB4Y, TMTC2, TNFRSF13C, UBQLNL, WFDC12, ZNF530, ZNF543, ZNRF4

Column: supp_gku1226_nar-02057-a-2014-File008.xlsx-Supplementary_Table_3-Unnamed_5
Caption: SUPPLEMENTARY DATA
Genes (644): AAK1, ABCA12, ABCC3, ABI2, ABR, ACACA, ACACB, ACADVL, ACAP2, ACP2, ACTN4, ACTR10, ADGRA3, ADGRG1, ADH5, ADORA1, AFDN, AFG3L2, AFMID, AGAP3, AGFG2, AGRN, AIFM1, AKR1A1, AKR1C2, AKT2, ALCAM, ALDH3B1, ALDOA, AMDHD2, AMMECR1, AMPD2, ANKRD12, ANKRD27, ANKS1A, ANLN, AOPEP, AP1S2, AP2A2, AP2M1, AP4M1, APP, ARHGEF7, ARIH1, ARIH2, ARNT, ARRDC1, ARRDC4, ASCC2, ASPH, ASTE1, ATAD2B, ATF7IP2, ATG16L1, ATP11C, ATP13A2, ATP1B3, ATP2A2, ATP2C2, ATP5F1A, ATP5F1C, ATP6AP2, ATP6V0E2, ATP6V1B2, ATXN2, AUTS2, B3GALNT1, B4GALT7, BABAM2, BCAT2, BLTP1, BLZF1, BMAL1, BRMS1, BRWD3, BSPRY, BTBD2, C18orf54, C6orf141, C9orf85, CACTIN, CAMK2G, CAMSAP2, CAND1, CANX, CAPN1, CAPZA1, CASC3, CASD1, CAST, CBLB, CCDC47, CCNK, CCNQ, CCNY, CCT7, CDC16, CDC25B, CDC42BPA, CDC42BPG, CDC42SE1, CDC45, CELF1, CELSR2, CENATAC, CENPP, CENPT, CENPV, CEP170B, CEP95, CFAP36, CHAF1B, CHD1L, CHM, CHN1, CIPC, CIT, CKAP5, CLOCK, CLPTM1L, CNDP2, COL6A2, COPS4, COPS7A, CPT2, CREB3, CS, CSPP1, CSTF2, CTNNA1, CTNNB1, CTSD, CUL1, CWF19L1, CYB5D1, CYBA, CYREN, DAG1, DAP3, DBF4, DBN1, DCAF8, DCP1A, DDAH1, DDRGK1, DDX42, DDX49, DECR1, DENND1A, DERL2, DGKZ, DHX29, DHX32, DHX9, DIP2B, DLD, DLG3, DLGAP4, DMTF1, DNAJB14, DNAJB2, DNAJC14, DNAJC2, DNAJC8, DNM1L, DNMT1, DOCK9, DPP8, DPP9, DRAM2, DRG1, DYM, E2F5, EBNA1BP2, ECE1, EDRF1, EEF1AKMT3, EI24, EIF3E, EIF3I, EIF4G1, EIPR1, EMSY, ENAH, ENTR1, ERBB3, ERCC3, ERGIC1, ESR1, ESRRA, ETF1, EXTL3, EYA3, FAM91A1, FANCI, FASTK, FBXL5, FCHO2, FCHSD1, FGD4, FGFR1, FIBP, FKBP11, FKBP5, FLOT1, FNBP1, FOXJ3, FRMD8, FRYL, FTL, FTSJ1, FUBP1, FXYD3, GAK, GALNT6, GAPDH, GET4, GGA2, GGCX, GMDS, GNAI3, GNL2, GNPAT, GNPDA2, GON4L, GPATCH2L, GPBP1, GPKOW, GPR108, GPR153, GPS1, GRIPAP1, GRK2, GSK3A, GSK3B, GSTCD, GSTK1, GTF2F1, GTPBP1, HDAC4, HEATR1, HECTD1, HELLS, HEXB, HGSNAT, HK1, HM13, HNRNPL, HOMER3, HP1BP3, HPS1, HPS5, HSD17B12, HSD3B7, HSPA12A, HSPD1, IDH1, IDH3G, IDI1, IFT122, IGSF8, IMPA2, IMPDH1, INPP4B, INPP5B, INTS4, INTS7, INTS8, IPO7, ISG20L2, ITGA2B, ITPK1, KCTD2, KDM5C, KHDC4, KIF18A, KIF1B, KIF2A, KNTC1, KRT18, KRT19, KRT8, KTN1, LAMB2, LARS1, LDLRAP1, LGR4, LIPA, LLGL2, LPCAT1, LRIG1, LRRC41, LRRC42, LSR, LSS, LUC7L, MACF1, MAF1, MAN2A1, MAN2A2, MANSC1, MAP2K5, MAP4K3, MARF1, MAST2, MAU2, MBD4, MED12L, METTL22, MFSD1, MFSD11, MIB2, MICU1, MIPEP, MLF2, MLXIP, MPDZ, MTA1, MTARC1, MTMR11, MTREX, MYLIP, MYOF, NAGK, NAP1L1, NCK1, NCOR2, NDOR1, NDRG2, NDUFAF6, NDUFS6, NDUFV1, NELFE, NFX1, NIPBL, NOL6, NOL7, NOLC1, NPRL2, NRBP2, NSUN2, NT5DC2, NUCB1, NUF2, NUP210, NUP58, NUP85, OGDH, OGFOD1, ORC3, ORC5, OSBPL2, OSBPL9, OTUD7B, P3H1, PARD3, PARN, PARPBP, PCM1, PCNT, PCNX3, PDCD4, PDCD6IP, PDE7A, PDE8A, PDLIM1, PDLIM7, PDSS2, PDXDC1, PEA15, PES1, PFDN1, PFKP, PHACTR4, PHF10, PHF2, PHIP, PHLDA3, PIGA, PIH1D1, PIK3C2A, PILRB, PIP4K2C, PITHD1, PITPNM1, PKN1, PLCB1, PLEKHA5, PNPLA6, POGK, POLE, POLR1D, POP4, PPA1, PPME1, PPP1R12A, PPP2R2D, PPP6R2, PRDX4, PRIM2, PRKAG2, PRKAR1A, PROSER2, PRP4K, PRPF18, PSEN2, PSMA3, PSMA5, PSMC5, PSMD1, PSMD4, PSME3IP1, PSME4, PTAR1, PTCD3, PTK2, PTPN14, PTPN18, PTPN3, PUS7, R3HDM1, RABEPK, RAD50, RAPGEFL1, RAPH1, RASAL2, RB1, RBBP8, RBM17, RBMX, RBSN, RC3H2, RCL1, RCN2, RECQL5, REV3L, RGPD4, RGS3, RHOQ, RHOT2, RHPN1, RMDN1, RNF115, RNF44, RPL11, RPL37, RPL37A, RPN2, RPS23, RPS6KA3, RPS6KB1, RPS6KB2, RREB1, RTN3, RUBCN, RYK, SACK1G, SAFB, SBF1, SBNO2, SCAP, SCCPDH, SCMH1, SDAD1, SDCBP, SDF4, SERBP1, SERPINH1, SF3B1, SF3B3, SFSWAP, SFXN1, SH3BP4, SH3KBP1, SHC1, SHISA5, SHMT2, SIDT2, SIPA1L3, SLC19A1, SLC1A5, SLC25A13, SLC25A15, SLC25A26, SLC29A1, SLC30A5, SLC31A1, SLC38A10, SLC43A2, SLC44A2, SLC4A1AP, SLC5A6, SLC75A1, SLC7A4, SLF2, SMAD5, SMC4, SMTN, SNAP47, SNRNP70, SNX13, SNX17, SON, SPATA20, SPATA33, SPCS3, SPIDR, SPOP, SPTAN1, SRP72, SRPK2, SRRM2, SRSF5, SSBP4, SSH3, ST3GAL4, STAG1, STAU1, STAU2, STIL, STK24, STX18, STX4, SUGP1, SUMO1, SUMO2, SUMO3, SUPT5H, SYDE2, SYNE2, SYNJ2, SYVN1, TACC1, TAF1D, TANC1, TAPBP, TAPT1, TASOR, TBL1XR1, TCEA1, TCIRG1, TCTN1, TDP1, TENT2, TFIP11, THOC1, THOC2, THUMPD1, TIAM1, TIMM50, TIMMDC1, TKFC, TLK1, TLN1, TM7SF2, TM9SF2, TMEM147, TMEM161A, TMEM192, TMEM254, TMEM41A, TMEM63A, TMEM63B, TMEM63C, TMEM87A, TMEM9, TNFRSF12A, TOB1, TOMM20, TPCN1, TPM1, TPM3, TPP2, TPSB2, TPT1, TPX2, TRAFD1, TRAK1, TRAK2, TRIM25, TRIM37, TRIM41, TRIO, TRIOBP, TRMT112, TRPM7, TSC2, TSC22D1, TTC31, TUBA1C, TXN2, TXNDC9, TXNRD1, UAP1, UBE2D3, UBE2I, UBE4A, UBR2, UCK1, UCKL1, UGGT2, UIMC1, UPF2, USP14, USP31, USP32, USP48, USP6NL, USP9X, VHL, VPS13A, VPS26B, VPS39, VPS4B, VPS53, VTI1A, WAC, WARS1, WDR45B, WDR6, WDR62, WDR75, WFS1, XPO1, XRCC1, XRCC5, XRN1, YBX3, YJU2B, YWHAH, ZC3H11A, ZCCHC2, ZMPSTE24, ZNF326, ZNF33A, ZNF350, ZNF496, ZNF574, ZNF592, ZNF641, ZNF644, ZNF692, ZNF714, ZSCAN21

Column: supp_gku1226_nar-02057-a-2014-File008.xlsx-Supplementary_Table_3-Unnamed_6
Caption: SUPPLEMENTARY DATA
Genes (125): ABHD16B, ADCY5, ALKBH3, ANOS1, APTX, ATP8A1, AURKB, BCL2L13, C11orf71, CABYR, CDK17, CDK6, CDKAL1, CEP55, CFDP1, CHML, CNDP2, CSTF3, CWC27, CWF19L1, CYP24A1, DENND1B, DIMT1, E2F5, EAF1, EMCN, ENPP5, EPPK1, ERAS, FAAH2, FAM120C, FAM216A, FAM3C, FNTA, FTO, GCNT1, GGCT, GPNMB, H2AC11, H2AJ, H2BC21, HMMR, HOXA6, IBSP, IQCK, ITFG1, JOSD1, KDM4D, KIF15, KIF20B, KRTAP4-7, LCOR, LDLRAD3, LMCD1, LRP12, LRRC28, MAP3K20, METTL4, MSH3, MYEOV, NPNT, OIP5, OPN3, OR10K2, OR1S2, OR2B6, OR2T11, OR4F16, OR4K15, OR5M10, OR6C68, OR8I2, OTUD4, PARPBP, PDE3B, PIGY, POFUT1, POFUT4, PPIL6, PPP1R36, PRKAR2A, PRKCA, PSAT1, RAB3GAP2, RANGAP1, RAP1B, RAP1GDS1, RB1, RBKS, RBM12B, RND1, RNF144B, RUMY4, SACM1L, SAFB, SAMD15, SLC10A5, SLC15A4, SLC36A4, SNN, SPATA33, SPICE1, SRD5A1, STK40, STRADB, SUMO4, TACC1, THOC1, TMC7, TMEM129, TNFRSF11B, TOR1B, TRAF7, UCHL3, UQCRC2, UXS1, XG, XTBD1, XYLB, YY2, ZER1, ZNF594, ZNF638, ZNF780B, ZRANB3

Column: supp_gku1226_nar-02057-a-2014-File008.xlsx-Supplementary_Table_3-Unnamed_7
Caption: SUPPLEMENTARY DATA
Genes (88): ADCY5, AHCY, ALKBH3, AP3D1, ARIH2, ARSG, ASS1, BCL2L13, BCR, BRCC3, BUB3, C11orf58, CAPN13, CCDC66, CDC23, CDK18, CKS2, CMTR1, COA1, CSTF3, ERCC8, FOCAD, GLUL, HDAC2, HIBADH, HSPA14, IDI1, ITGA2B, KIF1B, KRI1, LY6H, MAP4, MAPK8, MRTFB, NIN, NRDE2, NSD1, OTUD4, PDK3, PEX13, PHF13, PIAS3, PIGN, PIKFYVE, PKN1, PLEKHG3, PLPP3, PNPLA6, POFUT4, POLRMT, POR, PPP1R21, PPP1R7, PTPRS, RANBP10, RAVER2, RHOBTB2, RTN3, RTN4, SDCBP, SH3YL1, SKIL, SLC15A4, SLC35F5, SLC38A6, SLC39A8, SLC39A9, SMIM7, STK4, STXBP5, SYNJ1, SYTL2, TATDN2, THOC1, TIAL1, TNPO2, TPM3, TRIM28, UAP1L1, UBE2G2, UBR1, UGGT2, VPS26C, WWP2, ZFTRAF1, ZNF251, ZNF544, ZNF785

Column: supp_gku1226_nar-02057-a-2014-File008.xlsx-Supplementary_Table_3-Unnamed_8
Caption: SUPPLEMENTARY DATA
Genes (60): AKAP5, AKR1B10, AKR1C2, AKR1C3, AMBP, ANXA1, AP4S1, CALB2, CAPZA3, COMMD8, CYRIA, DAAM1, DDIT3, EHMT2, EOGT, FPR1, GALC, GAS2L3, GPBP1L1, GSR, H2AC11, KIF3A, KIF3B, KRTAP3-3, LARP7, LEMD3, MUC1, NPNT, NUAK1, OR10G8, OR11H12, OR1S2, OR2T2, OR4E2, OR4F16, OR4X1, OR52N4, OR5D3, OR8I2, P2RY10, PAK1, PMVK, PPM1E, PRSS23, PSMB11, PURA, RASEF, RASGRP1, RFPL1, SLC10A5, SLC1A4, SLC68A1, SPOPL, TBC1D22B, THBS1, UNC13A, WDR17, ZBTB12, ZNF100, ZNF772

Column: supp_gku1226_nar-02057-a-2014-File008.xlsx-Supplementary_Table_3-Unnamed_9
Caption: SUPPLEMENTARY DATA
Genes (104): ACACA, ADGRG1, AKR1A1, AP4M1, ARID4B, ARMCX6, ATAD2B, BCAT2, CAPN13, CAPN15, CASK, CCDC34, CD44, CEP95, CHID1, CIPC, CPNE2, CTNNA1, CTNNB1, CTU1, DCTN4, ELMO2, ELOF1, FAM76A, GABARAP, GET4, GPBP1L1, GPR108, GUCD1, HIP1, HK1, HSPA12A, INPP4B, IPO13, JAG2, KMT2E, LGALS3, MAZ, MEF2B, MPDU1, MUC1, MYO9B, NAE1, NAP1L4, NCAPG2, NDUFA10, NFKB1, P3H1, PDXK, PHF21A, PHLDA3, PMPCA, POGZ, PPIL2, PPP1R12B, PPP2R5C, PRKAR1A, PRKRIP1, PRPF18, PRRC2A, PRXL2A, RAB40B, RAD23B, RAD52, RBM5, REPS1, RNF20, RNLS, RPS7, RRM1, RSRC2, SF3B1, SF3B3, SLC25A12, SLC25A19, SLC25A36, SLC37A1, SLC39A11, SLTM, SMARCB1, SMOX, SMTN, SNX13, SNX16, SPG7, SPOPL, SRSF5, SYNE2, TBCE, TBL1X, TIAL1, TMEM63C, TOM1L1, TPR, TPRA1, TRABD, TRAPPC8, TRIM25, VAPB, VEGFA, VTCN1, WRAP53, WWP1, ZNF85
